Paper: PMC8193593
Gene lists read by software from the paper's tables and supplementary files (Rummagene). Names were converted to human gene symbols, whatever the organism studied; row order is not kept.

Column: 12920_2021_1006_MOESM1_ESM.docx-2-Ensembl_ID
Caption: Reference Consortium Human Build 38 release 86 (GRCh38.r86) by using STAR aligner (version 2.3.0e) [**1**]  Additional file 1. Supplementary tables and figures
Genes (120): LAP3 MX1 BST2 CIMAP1B LAG3 HFE LGALS9 ADM SLC8A1 RNASE2 DHRS9 EGFL7 LCN2 IFIT1 LIPA H1-0 VAMP5 CCR3 LRRC37A2 CCR1 RBM25 OAS2 C11orf65 ZNF496 PARP9 IFI35 HELZ2 TIMM10 TXNL4B H2AC6 TYMP TRIM22 NTNG2 TSFM H2BC21 HERC6 CMTR1 CACNA1A ENOSF1 DYNLT1 SAT1 TRAFD1 MAFB MX2 RUFY4 MOV10 PARP12 XAF1 IFIT3 LILRB4 KAT2A OASL TRIM69 KANSL1L CHMP5 SHISA5 PLAC8 H2BC5 SIGLEC1 GNAT2 IFIT2 PSMA3 H3C10 ZCCHC2 SESN3 CYREN NFIL3 SHOC1 OAS1 IRF7 IL1RN CSPP1 CDKN1A ENAM CDK7 EIF2AK2 IFIT5 LILRA5 JUP OAS3 KLHDC8B ABCC6 FBXO6 LGALS3BP LY6E SLC4A1 MCM4 PLSCR1 AGRN TRIM5 MT2A FCGR1A IFI6 SMTNL1 DHX58 EPSTI1 ISG15 FFAR2 NPIPB2 H2BC4 S100A9 MCEMP1 ESAM SERPING1 H2BC11 MMP9 ZBP1 DRAP1 STAC3 IFITM3 ADGRG5 BLVRA COX20 PML ZNF565 NECTIN2 BCL2A1 UBE2L6 TNFSF10 MZB1

Column: 12920_2021_1006_MOESM1_ESM.docx-2-Genename
Caption: Reference Consortium Human Build 38 release 86 (GRCh38.r86) by using STAR aligner (version 2.3.0e) [**1**]  Additional file 1. Supplementary tables and figures
Genes (119): PLSCR1 PARP12 GNAT2 HFE FBXO6 IFIT5 PSMA3 MZB1 LIPA CDK7 MMP9 RUFY4 S100A9 EGFL7 IFI6 TXNL4B RNASE2 ZCCHC2 PLAC8 OAS3 TRAFD1 NTNG2 ABCC6 LY6E SIGLEC1 CSPP1 ESAM TSFM CCR1 IFIT1 ENAM SLC4A1 DHRS9 IRF7 SESN3 IFIT3 MX2 TIMM10 BST2 H3C10 IFIT2 OASL RBM25 UBE2L6 TNFSF10 DRAP1 MCM4 FFAR2 SAT1 H2BC21 LCN2 DYNLT1 SHISA5 VAMP5 MAFB JUP SCO2 DHX58 SLC8A1 IFI35 SHOC1 H1-0 EPSTI1 LGALS3BP BCL2A1 PARP9 HERC6 OAS2 CACNA1A SMTNL1 MT2A HELZ2 PML LGALS9 NFIL3 IL1RN LILRB4 LILRA5 CMTR1 ZBP1 KLHDC8B NECTIN2 IFITM3 H2AC6 CDKN1A ENOSF1 BLVRA MX1 LRRC37A2 CYREN TRIM5 ADGRG5 LAP3 MCEMP1 CCR3 H2BC11 CHMP5 ISG15 COX20 FCGR1A CIMAP1B ZNF565 KAT2A MOV10 TRIM69 SERPING1 AGRN H2BC5 OAS1 LAG3 TYMP ZNF496 XAF1 ADM EIF2AK2 KANSL1L TRIM22 STAC3 C11orf65

Column: 12920_2021_1006_MOESM1_ESM.docx-3-Ensembl_ID; 12920_2021_1006_MOESM1_ESM.docx-3-Gene_name
Caption: Reference Consortium Human Build 38 release 86 (GRCh38.r86) by using STAR aligner (version 2.3.0e) [**1**]  Additional file 1. Supplementary tables and figures
Genes (14): IFIT2 MMP9 OASL ISG15 IL1RN FFAR2 PLSCR1 IFIT1 IFIT3 IRF7 FCGR1A ADM LILRA5 OAS3

Column: 12920_2021_1006_MOESM1_ESM.docx-4-Ensembl_ID
Caption: Reference Consortium Human Build 38 release 86 (GRCh38.r86) by using STAR aligner (version 2.3.0e) [**1**]  Additional file 1. Supplementary tables and figures
Genes (39): MT2A FBXO6 OAS3 IL1RN SERPING1 LILRA5 LCN2 MMP9 OAS2 MZB1 IFI6 OASL ZBP1 H2AC6 EIF2AK2 IFIT1 MCEMP1 IFIT3 ZCCHC2 IFIT2 TNFSF10 SIGLEC1 ISG15 DHRS9 RNASE2 XAF1 IFI35 NTNG2 MX1 PLSCR1 ADM S100A9 OAS1 IRF7 FCGR1A BCL2A1 TIMM10 EPSTI1 LY6E

Column: 12920_2021_1006_MOESM1_ESM.docx-4-Gene_name
Caption: Reference Consortium Human Build 38 release 86 (GRCh38.r86) by using STAR aligner (version 2.3.0e) [**1**]  Additional file 1. Supplementary tables and figures
Genes (40): SERPING1 IFI6 IFIT3 MT2A EIF2AK2 OASL FBXO6 H2AC6 ZBP1 NTNG2 TNFSF10 IRF7 MCEMP1 ZCCHC2 BCL2A1 IFI35 MX1 XAF1 LILRA5 SCO2 IFIT2 SIGLEC1 ISG15 IL1RN EPSTI1 MZB1 PLSCR1 DHRS9 LCN2 MMP9 OAS3 OAS2 RNASE2 ADM IFIT1 FCGR1A OAS1 TIMM10 S100A9 LY6E
